Paper: PMC11985957
Source: Rummagene, which extracts columns of genes from supplementary tables. Genes are given as human symbols even where the study used another organism, and not in the table's order.

Column: 41467_2025_58574_MOESM5_ESM.xlsx-T2D_GWAS-Unnamed_16
Genes (15): ADCY5, CDC123, CDKAL1, DEPDC5, FTO, GLIS3, IGF2BP2, JAZF1, KCNQ1, KLB, MAEA, MOB3B, MTNR1B, TCF7L2, WFS1

Column: 41467_2025_58574_MOESM5_ESM.xlsx-T2D_GWAS-Unnamed_17
Genes (18): ADCY5, CDC123, CDKAL1, CDKN2B, FTO, GLIS3, HHEX, HMGA1, IGF2BP2, JAZF1, LIAS, MOB3B, MTNR1B, RNASEK, TCF7L2, UVSSA, WFS1, YWHAH

Column: 41467_2025_58574_MOESM8_ESM.xlsx-T2D_Gene_based-Unnamed_1; 41467_2025_58574_MOESM8_ESM.xlsx-T2D_Gene_based-Unnamed_2
Genes (58): ABHD3, ACAD10, ANXA4, ASCL2, BRSK2, BTN2A1, C11orf21, CAMK1D, CD81, CDKN1C, CMBL, COBLL1, COQ8B, CSPP1, DDX19B, DNAJA3, DRC3, FAABTP, GPSM1, H2AC20, HECTD4, HOXA5, IGF2BP2, JAZF1, LSM8, MOV10, MTRFR, NAP1L4, NDUFAF1, NKX6-3, NUDT5, OGN, OSBPL5, PISD, POLR2A, PRR33, RAG1, RFC1, RHOC, SHTN1, SLC16A11, SLC16A13, SLC5A1, SLC67A1, TCF7L2, TH, TMEM59L, TRANK1, TRPM5, UTS2, WDR3, WFS1, WNT2B, YWHAH, ZDHHC6, ZNF154, ZNF680, ZWINT

Column: 41467_2025_58574_MOESM9_ESM.xlsx-A_HDL-C_GWAS-Unnamed_16
Genes (16): ABCA1, ANGPTL4, APOB, APOE, CD300LG, CD36, CMIP, DOCK6, ERBB2, GALNT2, HNF4A, LPA, LPL, PSKH1, RFLNA, SIK3

Column: 41467_2025_58574_MOESM9_ESM.xlsx-A_HDL-C_GWAS-Unnamed_17
Genes (24): ABCA1, ALDH1A2, ANGPTL4, APOA4, APOB, APOE, C1QTNF4, CCDC92, CD300LG, CD36, CMIP, COPG2, GALNT2, HNF4A, LCAT, LCMT2, LILRA5, LIPG, LPL, MYO1H, NLRC5, PGAP3, PLG, VEGFA

Column: 41467_2025_58574_MOESM9_ESM.xlsx-B_LDL-C_GWAS-Unnamed_17
Genes (17): ABCG8, ABO, APOB, APOE, CELSR2, DLEU7, DOCK7, HMGCR, HP, OASL, PCSK9, SLC22A1, SMARCA4, SMCO1, SNX17, TMEM258, TUB

Column: 41467_2025_58574_MOESM9_ESM.xlsx-C_TC_GWAS-Unnamed_16
Genes (16): ABCA1, ABCG8, ABO, ADCY5, APOE, ATXN2, BUD13, CETP, DOCK7, FADS1, GCKR, IGF2R, PCSK9, PNPLA3, TM6SF2, TUB

Column: 41467_2025_58574_MOESM9_ESM.xlsx-C_TC_GWAS-Unnamed_17
Genes (23): ABCA1, ABCG8, ABO, ADCY5, ALDH1A2, ALDH2, APOE, CELSR2, DOCK7, FADS1, HAVCR2, HERPUD1, HLA-DQA2, HMGCR, HP, KRTCAP3, MRPL18, PCSK9, RPL17, SAMM50, SMARCA4, TM6SF2, TUB

Column: 41467_2025_58574_MOESM9_ESM.xlsx-D_TG_GWAS-Unnamed_16
Genes (18): ANGPTL4, APOB, APOH, CETP, CMIP, COBLL1, DOCK7, FADS2, GALNT2, GCKR, ITGA9, LPL, MLXIPL, PNPLA3, SUGP1, TIMD4, WDR81, ZPR1

Column: 41467_2025_58574_MOESM9_ESM.xlsx-D_TG_GWAS-Unnamed_17
Genes (24): ANGPTL4, APOB, CMIP, COPG2, DOCK7, FADS1, GALNT2, GCKR, HAVCR2, ITGA9, LCMT2, LPL, MAU2, MLXIPL, MPP2, NAT2, NECTIN2, NLRC5, PNPLA3, PRKCA, SERPINF2, SIDT2, SUMO4, VEGFA

Column: 41467_2025_58574_MOESM10_ESM.xlsx-A_HDL-C_gene-based-Unnamed_1; 41467_2025_58574_MOESM10_ESM.xlsx-A_HDL-C_gene-based-Unnamed_2
Genes (154): ABCA1, ACAA2, ACD, ACOT8, ACP2, ADGRG3, AGRP, ALDH1A2, ANGPTL8, ANXA2, APOA1, APOA5, APOC1, APOC2, APOC3, APOE, AQP9, ATP6V0D1, BACE1, BCAM, BLTP3A, BUD13, C16orf86, C18orf32, C1QTNF4, C2CD4C, CARMIL2, CCDC159, CCDC92, CD300LG, CD36, CDKN1B, CEP164, CETP, CFAP20, CHST6, COG4, CPNE2, CTCF, CTDSP2, CTRL, CTSK, CYB5D2, DDX28, DESI1, DOK4, DPEP2, DPEP3, DUS2, EDC4, ELMO3, ELOVL1, ENKD1, ERBB2, ESRP2, FADS1, FAM180B, FAM89B, FBXL20, FBXO27, FRK, GFOD2, HERPUD1, HMGA1, IL27, INTS10, KANK2, KCTD19, KLF14, KMT5A, LCAT, LILRA4, LILRB1, LILRB2, LILRB5, LIPC, LIPG, LPA, LPL, LPXN, LRP4, LTBP3, LZTS1, MAB21L2, MLXIPL, MMAB, MSANTD3, MTCH2, MTRFR, MYBPC3, MYO1F, NDUFAF1, NDUFS3, NEDD9, NFATC3, NLRC5, NPL, NRN1L, NUP160, NUP93, NUTF2, PAFAH1B2, PARD6A, PCMTD1, PCSK7, PGAP3, PLA2G15, PLPPR2, PNMT, PRMT7, PSKH1, PSMB10, PSMC3, PVRIG, QTRT1, RAB3D, RANBP10, RAPSN, SBNO1, SCARB1, SCN4B, SEPTIN3, SHPRH, SIDT2, SIK3, SLC12A3, SLC12A4, SLC1A4, SLC22A2, SLC39A13, SLC9A5, SMPD3, SNRPC, SPATA25, SPMAP2, SREBF2, STARD3, STON2, SWSAP1, TCAP, TMCO6, TMEM205, TMEM255B, TNFRSF13C, TNKS, TOMM40, TSNAXIP1, TTC39B, WDR75, ZNF568, ZNF664, ZNF700, ZPBP2, ZPR1

Column: 41467_2025_58574_MOESM10_ESM.xlsx-B_LDL-C_gene-based-Unnamed_1
Genes (145): ABCG5, ABCG8, ABO, ACP5, AHCYL1, ANGPTL3, ANGPTL8, ANKDD1B, APOB, APOC1, APOC4, APOE, ATP13A1, ATP6V1G2, ATXN1L, ATXN7L2, BCAM, BORCS8, BSN, BSND, BTNL2, CARM1, CBLC, CCDC90B, CCNH, CELSR2, CERT1, CISD3, CKMT1A, CLPTM1, CSKMT, CYB561D1, CYP3A5, DDX43, DHODH, DHX38, DNM2, DOCK6, DOCK7, ELAPOR1, EPS8L3, ERGIC3, FADS1, FADS3, FAM163B, FEN1, GATAD2A, GIPR, GMIP, GOLGA8A, GPSM2, GSTO1, GSTO2, GTF2H4, HAPLN4, HLA-DRA, HMGCR, HP, HPR, HSPA1A, IL19, KANK2, KEAP1, KPNA1, LPA, LPIN3, MAMSTR, MANSC4, MAU2, MED22, MGAT5, MYBPHL, NAT8, NBPF6, NDUFA13, NECTIN2, NME2, NPC1L1, NR2C2AP, NRBP1, NTN5, PCSK9, PHYHD1, PKD1L3, PLCB3, PLPPR2, PMFBP1, POC5, POLK, PPAN, PRKRA, PRPF3, PSRC1, PUM2, QTRT1, RAB3D, RAB3IL1, RABEP1, RBM12, RFXANK, RPL7A, SARS1, SCAI, SCAND1, SDHAF2, SLC22A1, SLC44A2, SMARCA4, SORT1, SPAG4, SPC24, SPMIP1, ST3GAL4, SUGP1, SURF1, SURF2, SWSAP1, SYPL2, TDRD15, THADA, TIMD4, TIMM29, TM6SF2, TMED1, TMED4, TMEM219, TMEM258, TNK1, TNKS, TOMM40, TRAPPC14, TXNL4B, USP1, USP24, VMO1, YIPF2, YJEFN3, ZNF101, ZNF433, ZNF491, ZNF625, ZNF700, ZNF789, ZNF878, ZSCAN25

Column: 41467_2025_58574_MOESM10_ESM.xlsx-B_LDL-C_gene-based-Unnamed_2
Genes (144): ABCG5, ABCG8, ABO, ACP5, AHCYL1, ANGPTL3, ANGPTL8, ANKDD1B, APOB, APOC1, APOC4, APOE, ATP13A1, ATP6V1G2, ATXN1L, ATXN7L2, BCAM, BORCS8, BSN, BSND, BTNL2, CARM1, CBLC, CCDC90B, CCNH, CELSR2, CERT1, CISD3, CKMT1A, CLPTM1, CSKMT, CYB561D1, CYP3A5, DDX43, DHODH, DHX38, DNM2, DOCK6, DOCK7, ELAPOR1, EPS8L3, ERGIC3, FADS1, FADS3, FAM163B, FEN1, GATAD2A, GIPR, GMIP, GOLGA8A, GPSM2, GSTO1, GSTO2, GTF2H4, HAPLN4, HLA-DRA, HMGCR, HP, HPR, HSPA1A, IL19, KANK2, KEAP1, KPNA1, LPA, LPIN3, MAMSTR, MANSC4, MAU2, MED22, MGAT5, MYBPHL, NAT8, NBPF6, NDUFA13, NECTIN2, NME2, NPC1L1, NR2C2AP, NRBP1, NTN5, PCSK9, PHYHD1, PKD1L3, PLCB3, PLPPR2, PMFBP1, POC5, POLK, PPAN, PRKRA, PRPF3, PSRC1, PUM2, QTRT1, RAB3D, RAB3IL1, RABEP1, RBM12, RFXANK, RPL7A, SCAI, SCAND1, SDHAF2, SLC22A1, SLC44A2, SMARCA4, SORT1, SPAG4, SPC24, SPMIP1, ST3GAL4, SUGP1, SURF1, SURF2, SWSAP1, SYPL2, TDRD15, THADA, TIMD4, TIMM29, TM6SF2, TMED1, TMED4, TMEM219, TMEM258, TNK1, TNKS, TOMM40, TRAPPC14, TXNL4B, USP1, USP24, VMO1, YIPF2, YJEFN3, ZNF101, ZNF433, ZNF491, ZNF625, ZNF700, ZNF789, ZNF878, ZSCAN25

Column: 41467_2025_58574_MOESM10_ESM.xlsx-C_TC_gene-based-Unnamed_1
Genes (185): ABCA1, ABCG5, ABCG8, ABHD1, ABO, ACYP1, AHCYL1, ANGPTL3, ANGPTL8, ANKDD1B, APOA1, APOA4, APOA5, APOB, APOC1, APOC4, APOE, ATG4C, ATG4D, ATP13A1, ATP6V1G2, ATRAID, ATXN1L, ATXN7L2, BACE1, BCAM, BORCS8, BSND, C18orf32, C1QBP, CAD, CAMKK2, CARM1, CCDC90B, CELSR2, CEP250, CERT1, CETP, CGREF1, CKMT1A, CLPTM1, COA8, CSTA, CUX2, CYB561D1, DHODH, DLEC1, DNM2, DOCK6, DOCK7, DPYSL5, ECSIT, EIF2B4, ELAPOR1, FADS1, FADS3, FAM163B, FNDC1, FNDC4, FSTL1, GATAD2A, GCKR, GMIP, GPN1, GSTO1, GSTO2, GTF3C2, HAPLN4, HINT1, HLA-DRA, HMGCR, HP, HPR, HSPA1A, HSPA1B, IFT172, IL19, KANK2, KEAP1, KPNA1, KRTCAP3, LIPC, LIPG, LRRC58, LSM2, LTAP1, LYPD6, MAMSTR, MAN1C1, MAU2, MED22, MGAT5, MPHOSPH8, MRPL33, MYBPHL, N4BP2L2, NBPF1, NDUFA13, NECTIN2, NEU1, NLRC5, NME2, NOP16, NPC1L1, NR2C2AP, NRBP1, NTN5, NUP88, PAFAH1B2, PBX4, PCSK7, PCSK9, PHETA2, PIP5K1C, PKD1L3, PLEKHM1, PLPPR2, PMFBP1, PNPLA3, POC5, POLK, PPM1G, PREB, PSRC1, PUM2, QTRT1, RAB3D, RABEP1, RASIP1, RBKS, RBM48, RFXANK, RNF214, RPAIN, SARS1, SCN4B, SIDT2, SIK3, SLC30A3, SLC44A2, SMARCA4, SMYD1, SNX17, SORT1, SPAG4, SPATA31H1, SPC24, SUGP1, SUGP2, SUPT7L, SURF1, SURF2, SWSAP1, TAGLN, TCF23, TDRD15, THADA, TIMD4, TIMM29, TM6SF2, TMED1, TMEM214, TMEM258, TNKS, TNXB, TOMM40, TRIM54, TSSK6, TXNL4B, UCN, USP1, USP24, VMO1, YIPF2, YJEFN3, ZNF101, ZNF14, ZNF491, ZNF511, ZNF513, ZNF606, ZNF625, ZNF700, ZNF90, ZPR1

Column: 41467_2025_58574_MOESM10_ESM.xlsx-C_TC_gene-based-Unnamed_2
Genes (185): ABCA1, ABCG5, ABCG8, ABHD1, ABO, ACYP1, AHCYL1, ANGPTL3, ANGPTL8, ANKDD1B, APOA1, APOA4, APOA5, APOB, APOC1, APOC4, APOE, ATG4C, ATG4D, ATP13A1, ATP6V1G2, ATRAID, ATXN1L, ATXN7L2, BACE1, BCAM, BORCS8, BSND, C18orf32, C1QBP, CAD, CAMKK2, CARM1, CCDC90B, CELSR2, CEP250, CERT1, CETP, CGREF1, CKMT1A, CLPTM1, COA8, CSTA, CUX2, CYB561D1, DHODH, DLEC1, DNM2, DOCK6, DOCK7, DPYSL5, ECSIT, EIF2B4, ELAPOR1, FADS1, FADS3, FAM163B, FNDC1, FNDC4, FSTL1, GATAD2A, GCKR, GMIP, GPN1, GSTO1, GSTO2, GTF3C2, HAPLN4, HINT1, HLA-DRA, HMGCR, HP, HPR, HSPA1A, HSPA1B, IFT172, IL19, KANK2, KEAP1, KPNA1, KRTCAP3, LIPC, LIPG, LRRC58, LSM2, LTAP1, LYPD6, MAMSTR, MAN1C1, MAU2, MED22, MGAT5, MPHOSPH8, MRPL33, MYBPHL, N4BP2L2, NBPF1, NDUFA13, NECTIN2, NEU1, NLRC5, NME2, NOP16, NPC1L1, NR2C2AP, NRBP1, NTN5, NUP88, PAFAH1B2, PBX4, PCSK7, PCSK9, PHETA2, PIP5K1C, PKD1L3, PLEKHM1, PLPPR2, PMFBP1, PNPLA3, POC5, POLK, PPM1G, PREB, PSRC1, PUM2, QTRT1, RAB3D, RABEP1, RASIP1, RBKS, RBM48, RFXANK, RNF214, RPAIN, SCN4B, SIDT2, SIK3, SLC22A1, SLC30A3, SLC44A2, SMARCA4, SMYD1, SNX17, SORT1, SPAG4, SPATA31H1, SPC24, SUGP1, SUGP2, SUPT7L, SURF1, SURF2, SWSAP1, TAGLN, TCF23, TDRD15, THADA, TIMD4, TIMM29, TM6SF2, TMED1, TMEM214, TMEM258, TNKS, TNXB, TOMM40, TRIM54, TSSK6, TXNL4B, UCN, USP1, USP24, VMO1, YIPF2, YJEFN3, ZNF101, ZNF14, ZNF491, ZNF511, ZNF513, ZNF606, ZNF625, ZNF700, ZNF90, ZPR1

Column: 41467_2025_58574_MOESM10_ESM.xlsx-D_TG_gene-based-Unnamed_1
Genes (180): ABCG4, ABHD1, ABHD3, ACSF3, ANGPTL3, ANKK1, ANXA11, APOA1, APOA4, APOA5, APOC1, APOC3, APOC4, APOE, ARCN1, ARHGAP27, ARHGEF12, ATG4C, ATP13A1, ATRAID, BACE1, BAZ1B, BCL7B, BCL9L, BEST1, BUD13, C2CD2L, CAD, CADM1, CCDC121, CEP164, CETP, CGREF1, CHADL, CINP, CISD2, CNPY4, COA8, CTSB, DAGLA, DDX25, DNAJC30, DNAJC5G, DOCK7, DPAGT1, DPEP1, DPYSL5, DRC12, EIF2B4, FADS1, FADS2, FADS3, FBXO30, FEN1, FNDC4, FOXA3, FOXD2, FRK, FXYD2, FXYD6, FZD9, GATAD2A, GCKR, GMIP, GPN1, GRIK4, GRN, GSTO1, GTF2IRD1, GTF3C2, HAPLN4, HTR3A, HYOU1, IFT172, IL17D, INTS10, KLF14, KRTCAP3, LIPC, LPL, LZTS1, MAPKAPK5, MAU2, MCM6, MET, MICAL1, MLXIPL, MPV17, MRFAP1L2, MRPL33, MUC6, MYO1F, MYRF, MZT2B, NAT2, NBPF1, NDUFA13, NHERF4, NME2, NNMT, NPIPB9, NR2C2AP, NRBF2, NRBP1, OAF, PAFAH1B2, PCSK7, PDXDC1, PLD6, POU2F3, PPIP5K1, PPM1G, PPP4R3B, PRSS35, PVRIG, RAB10, RAB3IL1, RBBP8, RBKS, RBM25, RDH5, RFXANK, RNF214, RNF26, RPUSD4, SCGB2A1, SCN4B, SDF2, SGPP2, SH2D5, SIDT2, SIK3, SLC30A3, SLC35F6, SLC4A1AP, SLC5A12, SLC5A6, SLC7A2, SMIM35, SNRNP200, SNX17, SPATA31H1, SUGP1, SUGP2, SULT1C4, SUPT7L, SYNCRIP, TAGLN, TBL2, TCF23, THAP9, THY1, TIMD4, TLR6, TM6SF2, TMEM214, TMEM25, TMEM258, TMEM87B, TOMM40, TREH, TRIM54, TRIQK, TTC36, TUBGCP4, UCN, UPK2, USP1, USP8, VPS11, VPS37D, YJEFN3, ZNF101, ZNF14, ZNF512, ZNF513, ZNF664, ZPR1, ZSCAN31, ZYG11A

Column: 41467_2025_58574_MOESM10_ESM.xlsx-D_TG_gene-based-Unnamed_2
Genes (179): ABCG4, ABHD1, ABHD3, ACSF3, ANGPTL3, ANKK1, ANXA11, APOA1, APOA4, APOA5, APOC1, APOC3, APOC4, APOE, ARCN1, ARHGAP27, ARHGEF12, ATG4C, ATP13A1, ATRAID, BACE1, BAZ1B, BCL7B, BCL9L, BEST1, BUD13, C2CD2L, CAD, CADM1, CCDC121, CEP164, CETP, CGREF1, CHADL, CINP, CISD2, CNPY4, COA8, CTSB, DAGLA, DDX25, DNAJC30, DNAJC5G, DOCK7, DPAGT1, DPEP1, DPYSL5, DRC12, EIF2B4, FADS1, FADS2, FADS3, FBXO30, FEN1, FNDC4, FOXA3, FOXD2, FRK, FXYD2, FXYD6, FZD9, GATAD2A, GCKR, GMIP, GPN1, GRIK4, GRN, GSTO1, GTF2IRD1, GTF3C2, HAPLN4, HTR3A, HYOU1, IFT172, IL17D, INTS10, KLF14, KRTCAP3, LIPC, LPL, LZTS1, MAPKAPK5, MAU2, MCM6, MET, MICAL1, MLXIPL, MPV17, MRPL33, MUC6, MYO1F, MYRF, MZT2B, NAT2, NBPF1, NDUFA13, NHERF4, NME2, NNMT, NPIPB9, NR2C2AP, NRBF2, NRBP1, OAF, PAFAH1B2, PCSK7, PDXDC1, PLD6, POU2F3, PPIP5K1, PPM1G, PPP4R3B, PRSS35, PVRIG, RAB10, RAB3IL1, RBBP8, RBKS, RBM25, RDH5, RFXANK, RNF214, RNF26, RPUSD4, SCGB2A1, SCN4B, SDF2, SGPP2, SH2D5, SIDT2, SIK3, SLC30A3, SLC35F6, SLC4A1AP, SLC5A12, SLC5A6, SLC7A2, SMIM35, SNRNP200, SNX17, SPATA31H1, SUGP1, SUGP2, SULT1C4, SUPT7L, SYNCRIP, TAGLN, TBL2, TCF23, THAP9, THY1, TIMD4, TLR6, TM6SF2, TMEM214, TMEM25, TMEM258, TMEM87B, TOMM40, TREH, TRIM54, TRIQK, TTC36, TUBGCP4, UCN, UPK2, USP1, USP8, VPS11, VPS37D, YJEFN3, ZNF101, ZNF14, ZNF512, ZNF513, ZNF664, ZPR1, ZSCAN31, ZYG11A
